Paper: PMC4319972
Gene lists read by software from the paper's tables and supplementary files (Rummagene). Names were converted to human gene symbols, whatever the organism studied; row order is not kept.

Column: pone.0117569.s001.docx-0-Gene_symbol
Caption: belongs to the Daucus genus in the Apiaceae family (Fig. A and B in **S1 File**)  Contains Figs. A-L and Tables A-C. Fig. A. Photograph of plants of D. carota variety of five-inche Kuroda. Fig. B. Photograph of plants of D. carota variety of five-inche Kuroda. Fig. C. Nucleotide acid and deduced amino acid sequences of GAPDH from carrot. Fig. D. Nucleotide acid and deduced amino acid sequences of ACTIN from carrot. Fig. E. Nucleotide acid and deduced amino acid sequences of eIF-4α from carrot. Fig. F. Nucleotide acid and deduced amino acid sequences of PP2A from carrot. Fig. G. Nucleotide acid and deduced amino acid sequences of SAND from carrot. Fig. H. Nucleotide acid and deduced amino acid sequences of TIP41 from carrot. Fig. I. Nucleotide acid and deduced amino acid sequences of UBQ from carrot. Fig. J. Nucleotide acid and deduced amino acid sequences of EF-1α from carrot. Fig. K. Nucleotide acid and deduced amino acid sequences of TUB from carrot. Fig. L. Standard curves of each candidate genes. Table A. Primer sequences for clone of nine reference genes from carrot. Table B. Raw Cq values in carrot. Table C. Gene expression stability in carrot under individual stress conditions.(DOCX)  Click here for additional data file
Genes (5): GAPDH PTPA RSAD2 TIPRL TUB
